Source: Rummagene, which extracts columns of genes from supplementary tables. Genes are given as human symbols even where the study used another organism, and not in the table's order.

Genes (15): BST2, C1QTNF3, CALN1, CDH6, CRHBP, IFI44L, IFI6, IFIT1, MX1, NRG3, RARB, RIPOR2, SCUBE1, ST8SIA6, TMEM200C
Column: main.nxml--Gene
Caption: expressed genes in BMPR2-mutant cells after adjustment for false discovery rate. As shown in **Table 1**  Genes Differentially Expressed in RNA-Sequencing Data From iPSC-ECs Derived From Affected BMPR2 Mutant Patients and Wild-Type Control SubjectsIFI44LC1QTNF3CDH6SCUBE1RARBCALN1DBF4P1NRG3MX1BST2H19IFI6IFIT1CRHBPFAM65BTMEM200CST8SIA6

Paper: PMC7691287
